Paper: PMC11681412
Source: Rummagene, which extracts columns of genes from supplementary tables. Genes are given as human symbols even where the study used another organism, and not in the table's order.

Column: JAH3-13-e000223-s001.pdf-0-Unnamed_0
Genes (24): CRP, ADAM15, DPP4, C2, CXCL16, ADM, FGF23, COL18A1, AMBP, FBN1, CLEC3B, APOB, CNTN1, GAPDH, CD14, APOA1, CD5L, ANGPTL3, BCHE, CD163, B2M, EFEMP1, CDH13, CD40LG

Column: JAH3-13-e000223-s001.pdf-1-GDF15
Genes (29): NRCAM, PPBP, IL6ST, SERPINE1, GRN, MCAM, TSC22D3, IGFBP1, MMP9, NCAM1, REG1A, LPA, CXCL12, SELP, KLKB1, IGF1, LDLR, CCL2, TIMP1, SERPINA10, GP5, SAA1, PON1, IGFBP3, MPO, IGFBP2, PMP2, AGER, MMP8

Column: JAH3-13-e000223-s001.pdf-3-Unnamed_0
Genes (5): AMBP, ANGPTL3, ADM, IGFBP1, BCHE
